Gene lists read by software from the paper's tables and supplementary files (Rummagene). Names were converted to human gene symbols, whatever the organism studied; row order is not kept.

Genes (378): ABAT, ABCA4, ABCB11, ABCB4, ABCC2, ABCC9, ABCD1, ABHD12, ACTB, ACTN2, ADA, ADAM9, ADAMTSL2, ADGRA3, ADK, ADRA2B, AHI1, AICDA, AIPL1, AIRE, ALDH18A1, ALDH3A2, ALMS1, ALS2, ANK2, ANKRD1, ANTXR2, ARFGEF2, ARHGEF6, ARID1B, ARL13B, ARL14EP, ARL6, ARSB, ASAH1, ASL, ASPM, ASXL1, ATL1, ATM, ATN1, ATP2B3, ATP7B, ATRX, BAAT, BAG3, BBS1, BBS10, BBS2, BBS4, BBS5, BBS9, BCKDHA, BEST1, BLM, BRAF, BRCA2, BTD, BTK, CACNA1C, CACNA1F, CACNA1G, CAPN3, CBS, CC2D2A, CCDC88C, CCN6, CD40, CD40LG, CDH23, CDHR1, CDK5RAP2, CDKL5, CEP290, CEP57, CERKL, CFTR, CHD7, CHM, CHRNG, CHST6, CLN6, CLN8, CNGA3, CNNM4, COL11A1, COL11A2, COL18A1, COL1A1, COL1A2, COL2A1, COL4A3, COL4A4, COL4A6, COL6A1, COL6A2, COL6A3, COL7A1, COLEC11, COQ8A, CPA6, CPAP, CPLANE1, CRB1, CREBBP, CRPPA, CRTAP, CRX, CRYAA, CRYBA1, CRYGC, CRYGD, CUL7, CYBB, CYP1B1, CYP27A1, DCAF17, DCLRE1C, DLL3, DLX5, DMD, DNMT3B, DOCK6, DOCK8, DPAGT1, DPYD, DSG2, DSP, DYM, DYNC2H1, DYSF, EBP, ECEL1, EDN3, EFEMP1, EHMT1, EOGT, EP300, EPHA2, ERCC8, ERLIN2, EVC, EXT1, EYS, EZH2, FA2H, FAH, FAM161A, FAN1, FANCA, FANCM, FBN1, FERMT1, FGFR2, FGFR3, FKBP10, FKRP, FKTN, FLVCR2, FOXG1, FRAS1, FREM1, FZD4, GAA, GALNS, GALT, GBA1, GBA2, GCDH, GCNT2, GDAP1, GDF3, GHR, GJB2, GLB1, GNE, GNS, GPR179, GUCY2D, HEPACAM, HEXA, HGSNAT, HPS1, HRAS, HSD17B4, HSD3B7, HSPG2, HUWE1, IFT122, IGFBP7, IL7R, IMPG2, IQCB1, IRF6, ITGB4, IVD, JAG1, JAK3, KCNH2, KCNJ13, KIF1A, KIF7, KMT2A, KMT2D, KNL1, KRT5, KRT83, L1CAM, L2HGDH, LAMA2, LAMB2, LAMB3, LAMC2, LARGE1, LARP7, LARS2, LCA5, LIFR, LMNA, LOXHD1, LRAT, LRBA, LRP5, LRPPRC, LTBP2, LYST, MASP1, MCCC2, MCPH1, MECP2, MED23, MEOX1, MERTK, MFRP, MFSD8, MGAT2, MIP, MKS1, MLPH, MMACHC, MMP2, MYBPC3, MYH6, MYL3, MYO7A, MYPN, NCF2, NDE1, NEK1, NEK8, NF1, NFIX, NHS, NMNAT1, NOTCH1, NPC2, NPHP4, NPHS1, NR2E3, NSD1, NTRK1, OBSL1, OCLN, OPLAH, OTOF, P3H1, PAH, PANK2, PAX6, PCDH15, PCNT, PDE6C, PDGFRB, PEX1, PEX12, PEX13, PEX16, PEX26, PEX6, PGM1, PHGDH, PKHD1, PKP2, PLA2G6, PLP1, PNPO, POMT1, POMT2, POU4F3, PRPH2, PRSS56, PTPRC, PTS, PYCR1, PYGL, RAB27A, RAB3GAP1, RAB3GAP2, RAG1, RAG2, RDH12, RELN, RFXANK, RIPK4, RLBP1, RNASEH2B, RNASEH2C, ROR2, RP1, RP1L1, RP2, RPE65, RPGRIP1, RYR2, SCARF2, SCN2A, SCN5A, SELENON, SERPINF1, SFTPB, SGCA, SGCB, SGSH, SHOX, SLC10A2, SLC16A12, SLC22A5, SLC25A19, SLC26A4, SLC39A4, SLC3A1, SLC4A11, SLC4A4, SMAD4, SMARCAL1, SNRNP200, SOD1, SOS1, SPART, SPG11, SPTBN2, STAT3, STXBP1, SYNE2, SYNGAP1, TBCE, TCOF1, TCTN2, TGM1, TJP2, TMC1, TMEM67, TNFRSF11B, TRMT1, TRPM1, TTN, TTR, TUBA1A, TULP1, TYMP, TYR, UBE3B, UBR1, UPK3A, USH2A, VCL, VIPAS39, WAS, WASHC5, WDR19, WDR45B, WDR62, WDR81, WNK1, WNT1, XPC, YARS1, ZNF526
Column: 13059_2015_693_MOESM1_ESM.xls-Sheet1-gene

Genes (245): ABAT, ABCA4, ABCB11, ABCB4, ABCC2, ABCC9, ABHD12, ACTB, ACTN2, ADK, ADRA2B, AICDA, ALDH18A1, ALDH3A2, ALMS1, ALS2, ANK2, ANKRD1, ARFGEF2, ARHGEF6, ARID1B, ARL13B, ARL14EP, ARL6, ASPM, ASXL1, ATL1, ATN1, ATP2B3, ATRX, BAAT, BAG3, BBS2, BBS4, BBS5, BBS9, BLM, BRCA2, CACNA1C, CACNA1F, CACNA1G, CAPN3, CC2D2A, CCDC88C, CD40LG, CDH23, CDHR1, CDK5RAP2, CEP290, CEP57, CERKL, CHD7, CHM, CHRNG, CNGA3, CNNM4, COL11A2, COL18A1, COL1A1, COL1A2, COL2A1, COL4A3, COL4A4, COL4A6, COL6A1, COL6A2, COL6A3, COL7A1, COQ8A, CPA6, CPAP, CRB1, CREBBP, CRX, CRYBA1, CRYGC, CRYGD, CUL7, CYP27A1, DCAF17, DCLRE1C, DLL3, DMD, DSG2, DSP, DYM, DYSF, EBP, ECEL1, EHMT1, EP300, EPHA2, ERCC8, EVC, EXT1, EYS, FA2H, FAN1, FANCM, FKTN, FLVCR2, FOXG1, FRAS1, GBA2, GCNT2, GDAP1, GDF3, GNS, GPR179, GUCY2D, HEPACAM, HPS1, HSD17B4, HSD3B7, HUWE1, IFT122, IL7R, IMPG2, JAK3, KCNH2, KCNJ13, KIF1A, KMT2A, KMT2D, KNL1, KRT83, L1CAM, LAMA2, LAMB2, LAMB3, LARGE1, LARS2, LCA5, LIFR, LMNA, LOXHD1, LRAT, LRP5, LRPPRC, LTBP2, LYST, MASP1, MCPH1, MECP2, MED23, MERTK, MFRP, MKS1, MLPH, MMP2, MYBPC3, MYH6, MYL3, MYO7A, MYPN, NEK1, NEK8, NFIX, NHS, NMNAT1, NOTCH1, NPHP4, NPHS1, NR2E3, NSD1, NTRK1, OBSL1, OPLAH, P3H1, PAX6, PCNT, PDE6C, PDGFRB, PEX1, PEX12, PEX26, PEX6, PHGDH, PKHD1, PKP2, PLP1, POMT2, POU4F3, PRPH2, PRSS56, PTPRC, PTS, RAB3GAP1, RAG1, RAG2, RELN, RFXANK, RIPK4, RLBP1, RNASEH2B, RNASEH2C, ROR2, RP1, RP2, RPE65, RPGRIP1, RYR2, SCARF2, SCN2A, SCN5A, SFTPB, SGCA, SLC16A12, SLC25A19, SLC4A4, SMAD4, SNRNP200, SOS1, SPART, SPG11, SPTBN2, STAT3, STXBP1, SYNE2, SYNGAP1, TCOF1, TCTN2, TGM1, TJP2, TMEM67, TNFRSF11B, TRMT1, TRPM1, TTN, TUBA1A, TULP1, TYMP, UBE3B, UBR1, UPK3A, USH2A, VCL, VIPAS39, WASHC5, WDR19, WDR45B, WDR81, WNK1, YARS1, ZNF526
Column: 13059_2015_693_MOESM2_ESM.xls-Sheet1-gene

Genes (449): ABAT, ABCA4, ABCB11, ABCB4, ABCC2, ABCC9, ABCD1, ABHD12, ACADM, ACTB, ACTN2, ADA, ADAM9, ADAMTSL2, ADGRA3, ADK, ADRA2B, AGRN, AHI1, AICDA, AIPL1, AIRE, AK2, ALDH18A1, ALDH3A2, ALMS1, ALS2, AMT, ANK2, ANKRD1, ANTXR2, ARFGEF2, ARG1, ARHGEF6, ARID1B, ARL13B, ARL14EP, ARL6, ARSB, ASAH1, ASL, ASPM, ASS1, ASXL1, ATL1, ATM, ATN1, ATP2B3, ATP7B, ATRX, BAAT, BAG3, BBS1, BBS10, BBS2, BBS4, BBS5, BBS7, BBS9, BCKDHA, BCKDHB, BEST1, BLM, BRAF, BRCA2, BTD, BTK, C12orf57, CACNA1C, CACNA1F, CACNA1G, CANT1, CAPN3, CBS, CC2D2A, CCDC88C, CCN6, CD247, CD40, CD40LG, CDH23, CDHR1, CDK5RAP2, CDKL5, CEP290, CEP57, CERKL, CFAP418, CFTR, CHD7, CHM, CHRNG, CHST6, CLDN14, CLN6, CLN8, CNGA3, CNGB1, CNNM4, COG6, COL11A1, COL11A2, COL18A1, COL1A1, COL1A2, COL2A1, COL4A3, COL4A4, COL4A6, COL6A1, COL6A2, COL6A3, COL7A1, COLEC11, COQ8A, CPA6, CPAP, CPLANE1, CPS1, CRB1, CREBBP, CRPPA, CRTAP, CRX, CRYAA, CRYBA1, CRYGC, CRYGD, CTSC, CUL7, CYBB, CYP1B1, CYP27A1, CYP2U1, DBT, DCAF17, DCLRE1C, DDX39A, DLL3, DLX5, DMD, DNMT3B, DOCK6, DOCK8, DPAGT1, DPYD, DSG2, DSP, DYM, DYNC2H1, DYSF, EBP, ECEL1, EDN3, EFEMP1, EHMT1, EOGT, EP300, EPCAM, EPHA2, ERCC8, ERLIN2, EVC, EXT1, EYS, EZH2, FAH, FAM161A, FAN1, FANCA, FANCM, FBN1, FERMT1, FGFR2, FGFR3, FKBP10, FKRP, FKTN, FLG, FLVCR2, FOXG1, FRAS1, FREM1, FZD4, G6PC1, GAA, GALNS, GALT, GBA1, GBA2, GCDH, GCNT2, GDAP1, GDF3, GHR, GHRHR, GJB2, GLB1, GNE, GNPAT, GNS, GORAB, GPR179, GUCY2D, H6PD, HEPACAM, HEXA, HGF, HGSNAT, HPS1, HRAS, HSD17B4, HSD3B7, HSPG2, HUWE1, IFT122, IGFBP7, IL7R, IMPG2, IQCB1, IRF6, ITGB4, IVD, JAG1, JAK3, KCNE2, KCNH2, KCNJ13, KCNV2, KIF1A, KIF7, KMT2A, KMT2D, KNL1, KRT5, KRT83, L1CAM, L2HGDH, LAMA2, LAMB2, LAMB3, LAMC2, LARGE1, LARP7, LARS2, LCA5, LDB3, LIFR, LMNA, LOXHD1, LRAT, LRBA, LRP5, LRPPRC, LRTOMT, LTBP2, LYST, MARVELD2, MASP1, MCCC2, MCPH1, MECP2, MED23, MEOX1, MERTK, MFRP, MFSD8, MGAT2, MIP, MKS1, MLPH, MMACHC, MMADHC, MMP2, MMUT, MPDZ, MYBPC3, MYH6, MYL3, MYO15A, MYO6, MYO7A, MYPN, NCF2, NDE1, NEK1, NEK8, NF1, NFIX, NHEJ1, NHS, NIPBL, NMNAT1, NOTCH1, NPC2, NPHP3, NPHP4, NPHS1, NR2E3, NSD1, NTRK1, OBSL1, OCLN, OPLAH, OPTN, OTOF, OXCT1, P3H1, PAH, PANK2, PAX6, PCDH15, PCNT, PDE6C, PDGFRB, PEX1, PEX12, PEX13, PEX16, PEX26, PEX5, PEX6, PGM1, PHGDH, PHKG2, PKHD1, PKP2, PLA2G6, PLP1, PNPO, POC1A, POMGNT2, POMT1, POMT2, POU4F3, PROM1, PRPH2, PRSS56, PSAP, PTPRC, PTPRQ, PTS, PYCR1, PYGL, RAB27A, RAB3GAP1, RAB3GAP2, RAG1, RAG2, RDH12, RELN, RFXANK, RGS9, RIPK4, RLBP1, RNASEH2B, RNASEH2C, ROR2, RP1, RP1L1, RP2, RPE65, RPGRIP1, RYR1, RYR2, SCARF2, SCN2A, SCN5A, SELENON, SERPINF1, SFTPB, SGCA, SGCB, SGSH, SHOX, SLC10A2, SLC16A12, SLC17A5, SLC22A5, SLC25A19, SLC26A4, SLC37A4, SLC39A4, SLC3A1, SLC4A11, SLC4A4, SMAD4, SMARCAL1, SNRNP200, SOD1, SOS1, SPART, SPATA7, SPG11, SPTBN2, STAT3, STXBP1, SYNE2, SYNGAP1, TBCE, TCOF1, TCTN1, TCTN2, TGM1, TJP2, TMC1, TMEM231, TMEM237, TMEM67, TNFRSF11B, TRAPPC9, TRMT1, TRPM1, TTN, TTR, TUBA1A, TULP1, TYMP, TYR, UBE3B, UBIAD1, UBR1, UGT1A1, UGT1A10, UGT1A3, UGT1A4, UGT1A5, UGT1A6, UGT1A7, UGT1A8, UGT1A9, UPK3A, USH2A, VAPB, VCL, VIPAS39, WAS, WASHC5, WDR19, WDR45B, WDR62, WDR81, WFS1, WNK1, WNT1, XDH, XPC, YARS1, ZNF526
Column: 13059_2015_693_MOESM4_ESM.xls-Sheet1-Gene

Genes (141): AARS2, ABCA3, ABCA4, ABCC2, ABCC6, ACAD9, ACVRL1, AGXT, ALPL, ANK2, ANTXR2, APC, APOB, ARSA, ASPA, ATM, ATP6V1B1, BBS2, BCKDHA, BTK, C4B_2, CAV3, CD2AP, CDSN, CFB, CFH, CFI, CFTR, CHD7, CLCN7, COL2A1, COL6A3, COQ8A, CP, CPOX, CYBA, CYP11B2, CYP21A2, DARS2, DBT, DHCR7, DMD, DOK7, DSG2, EDAR, EXT1, EYA1, EYS, F7, F8, FAM20C, FAS, FBN1, FBN2, FBP1, FIGLA, FLG, FUT6, GAA, GALC, GALT, GCDH, GLI3, GRM6, GRN, HAL, HGSNAT, HMBS, HNF1A, HSD17B4, HSPG2, IDUA, JAG1, KCNH2, KCNQ1, KIF7, KIT, KMT2D, KRT14, LAMC2, LCT, LDB3, LDLR, LMNA, LMX1B, LPIN2, MEFV, MFN2, MFRP, MMUT, MSH2, MVK, MYO7A, MYOT, NAGLU, NF1, NKX2-5, NLRP7, NPHS1, NR0B1, OPTN, OTOF, PAH, PCDH19, PEX1, PKD1, PKP2, PLP1, PMS2, POMT1, PRSS56, PTCH1, PTH, RAG1, RP1, RPGR, SDHD, SERPINA7, SF3B4, SGSH, SLC12A3, SLC25A13, SLC2A1, SLC45A2, SLC4A11, SLC5A2, SLC6A5, SOX9, SPG11, SPRED1, STOX1, STXBP2, TCOF1, TGM1, TRIOBP, TYR, VPS33B, VWF, WAS, WDR62, YARS2
Column: 13059_2015_693_MOESM3_ESM.xls-Sheet1-refGene_gene

Paper: PMC4499193
